Paper: PMC9237792
Gene lists read by software from the paper's tables and supplementary files (Rummagene). Names were converted to human gene symbols, whatever the organism studied; row order is not kept.

Column: Table_2.xlsx-Table_2-Unnamed_0; Table_2.xlsx-Table_2-Unnamed_3
Caption: the most negative gene loading are the most highly expressed in the adult LcMN; **Supplementary Table 2**  Ranking of the synaptic genes according to their loading scores in PC1  Click here for additional data file
Genes (74): NRXN1, CASK, BLOC1S6, VAMP2, SLC8A1, SHANK2, GRIA2, RAB8A, DLG2, ADAM10, CACNA1A, RIMS1, DLG1, ITSN1, BSN, STXBP5, GRM3, HSPA8, GRID1, DLGAP1, ATP6V0C, RIMBP2, EIF3A, SYNPR, VAT1, GRIN3A, NAPA, SLC16A3, SCAMP1, PCLO, DLG5, STXBP3, CADPS, SLC18A3, GRIA1, HSPB1, GRM5, ABI1, HGS, GRM1, RPH3A, SYNGR1, STXBP6, SYN1, SNPH, SLC8A3, DNM2, SNAP91, BIN1, SV2A, GRIA4, SYT1, DNAJB1, DLG4, SYN2, HOMER3, NSF, PICALM, SHANK3, STON2, GRIN2A, APBA1, MAP2, CASKIN1, HOMER1, RAB3A, GRIA3, DNAJC6, SNAPIN, SYNJ1, SNAP25, NRCAM, ERC2, AMPH
